Source: Rummagene, which extracts columns of genes from supplementary tables. Genes are given as human symbols even where the study used another organism, and not in the table's order.

Genes (11): UBE4B, HNF1A, FDXR, HSPH1, SLC61A1, PLGRKT, TMEM38B, NCAPH2, ARPC2, TRMT112, LAMC1
Column: fbioe-08-00254.nxml--Gene
Caption: on the new profiles (see section “Materials and Methods”), 11 gene pairs shown in **Table 1**  The 11−gene−pair signature for early diagnosis of HCCSF3B1COLEC10APC2CHST4HGFMTHFD2AGO3

Genes (7): SF3B1, COLEC10, HGF, APC2, CHST4, MTHFD2, AGO3
Column: fbioe-08-00254.nxml--Gene_1
Caption: on the new profiles (see section “Materials and Methods”), 11 gene pairs shown in **Table 1**  The 11−gene−pair signature for early diagnosis of HCCSF3B1COLEC10APC2CHST4HGFMTHFD2AGO3

Paper: PMC7122481
